Paper: PMC10858249
Gene lists read by software from the paper's tables and supplementary files (Rummagene). Names were converted to human gene symbols, whatever the organism studied; row order is not kept.

Column: 41598_2024_53890_MOESM1_ESM.xlsx-Supplementary_Table_1-Unnamed_1
Genes (57): ZNF704 SCUBE1 PCOLCE2 CYP1A1 ACHE EMP1 HSPA1B NFASC GABRE SAA2 GOLGA8Q NUP62CL SYT12 EGR1 IGSF1 NCAM2 SLC16A7 GCK HSPA1A KCTD15 C9 UPK3BL1 SCD NPW SERTM2 HEY2 RPS17 MROH7 KCNE1 BMF HMGCS1 LITAF SQLE TH RFTN2 TTC9 GSTA2 CYP1A2 CRP PRICKLE2 CYBRD1 CNDP1 EIF5A2 CAMK4 SLC5A12 HSD17B7 THSD7A AGBL4 IDO2 PKIB CD4 MDFIC BNIPL GLDN FERMT1 ASCL1 HYDIN

Column: 41598_2024_53890_MOESM1_ESM.xlsx-Supplementary_Table_2-Unnamed_3
Genes (44): HMGCR FMO1 CYP51A1 C9 FDFT1 THRSP FHL2 TMEM14A SULT1A2 PLIN2 EIF2B2 GNMT PSTPIP2 SRD5A1 ALDH3A1 HAMP HMGN1 FDPS NOX1 P4HA2 IGFALS C8A SRXN1 EHD3 CAAP1 SERPINE1 CYP1A2 TMEM164 FHL1 GCK ALDH1B1 TM6SF2 HMGCS1 TMEM97 RDH5 CYP3A7 HIGD2A IGFBP2 SQLE RAF1 HNRNPU BCAT2 SDCBP2 ATP2B1
